Paper: PMC8675883
Gene lists read by software from the paper's tables and supplementary files (Rummagene). Names were converted to human gene symbols, whatever the organism studied; row order is not kept.

Column: fphar-12-755421.nxml--Gene_names
Caption: important targets in the above PPI network, namely VEGFA, SRC, PTGS2, TLR4 and APP (**Table 4**)  The top five targets in PPI networkVEGFASRCPTGS2TLR4APP
Genes (63): ACE, TYMP, ELANE, ACHE, RELA, VDR, NOS2, ESR1, KDR, NOS1, HSD11B1, PTPN11, F2R, F2, GC, MMP12, GLO1, SRC, HSD11B2, AVPR1A, MAPK14, PARP1, MCL1, VEGFA, PLA2G7, ICAM1, PTPRC, IGF1R, ITGB2, G6PD, HTR2B, F3, PLA2G1B, MAPT, CASR, FABP1, CTSB, NR3C1, KAT2B, NOS3, PSEN1, CTSL, MPO, ALK, HMGCR, PTGS2, CCR1, CYP3A4, CYP11B2, APP, HIF1A, ITGAL, MDM2, KCNH2, ABCB1, PRKCD, HDAC2, TLR4, SNCA, CDK4, CD4, TRPA1, CYP2C19

Column: fphar-12-755421.nxml--Target_name
Caption: important targets in the above PPI network, namely VEGFA, SRC, PTGS2, TLR4 and APP (**Table 4**)  The top five targets in PPI networkVEGFASRCPTGS2TLR4APP
Genes (5): SRC, PTGS2, VEGFA, APP, TLR4
